Paper: PMC3215092
Gene lists read by software from the paper's tables and supplementary files (Rummagene). Names were converted to human gene symbols, whatever the organism studied; row order is not kept.

Column: v1.xml-Table_3-Gene
Genes (6): AP3S2, AQP2, AZIN1, STXBP5L, TLR4, TRPM5
